Paper: PMC8872516
Gene lists read by software from the paper's tables and supplementary files (Rummagene). Names were converted to human gene symbols, whatever the organism studied; row order is not kept.

Column: genes-13-00307.nxml--Gene_Name
Caption: RNA of each sample was reverse-transcribed into cDNA for RT-qPCR analysis with specific primers (**Table 1**)  Genes and primers for RT-qPCRSLC2A6MMP27TBXAS1GDPD5RPL32
Genes (5): RPL32 MMP27 TBXAS1 SLC2A6 GDPD5

Column: genes-13-00307.nxml--Unnamed_2
Caption: RNA of each sample was reverse-transcribed into cDNA for RT-qPCR analysis with specific primers (**Table 1**)  Genes and primers for RT-qPCRSLC2A6MMP27TBXAS1GDPD5RPL32
Genes (9): NFATC2 ADAMTSL2 XDH COL1A2 TBXAS1 GDPD5 FGF2 SLC2A6 TLL2
